Paper: PMC10053618 (part 9 of 10)
Gene lists read by software from the paper's tables and supplementary files (Rummagene). Names were converted to human gene symbols, whatever the organism studied; row order is not kept.

Column: 13073_2023_1169_MOESM3_ESM.xlsx-Table_S35-Unnamed_3
Genes (1975): AASDHPPT, ABAT, ABCC5, ABCD4, ABHD17B, ABHD3, ABI1, ABRAXAS2, ACAD10, ACADVL, ACAP1, ACAP3, ACBD5, ACBD6, ACO1, ACOT11, ACP6, ACSL3, ACSL6, ACSM3, ACSS1, ACTR1A, ACTR2, ACTR3C, ADAM22, ADAM33, ADAMTS10, ADAMTS13, ADAMTS3, ADAMTS9, ADAMTSL4, ADAT3, ADCK1, ADGRB2, ADI1, ADK, ADM5, ADO, ADPGK, ADPRHL1, ADSL, AFG3L2, AGAP6, AGBL3, AGL, AHCYL1, AIG1, AIMP2, AK3, AKAP11, AKAP7, AKIRIN2, AKR1B1, AKR1B15, AKT3, ALDH1A1, ALDH3A2, ALKBH3, ALS2, AMD1, AMDHD2, AMER2, AMH, AMMECR1L, AMN1, AMPD3, AMZ2, ANAPC13, ANAPC15, ANAPC2, ANAPC5, ANAPC7, ANGPTL4, ANKFY1, ANKIB1, ANKMY1, ANKRA2, ANKRD33B, ANKRD34A, ANKRD35, ANKRD46, ANKS3, ANO10, ANO9, ANXA2, ANXA7, AOC1, AOC2, AOX1, AP1G2, AP1M2, AP3S2, APBA3, APBB3, API5, APPL1, ARF4, ARF6, ARFGAP1, ARFGAP3, ARHGAP27, ARHGAP5, ARHGDIG, ARHGEF1, ARHGEF18, ARID3A, ARK2C, ARL2BP, ARL6IP5, ARMC8, ARMH3, ARPC4, ARPC5L, ARVCF, ASB14, ASB2, ASB8, ASCL2, ASNS, ATAD1, ATAD2B, ATAD3B, ATG10, ATG14, ATG16L2, ATP10B, ATP13A1, ATP1B3, ATP2A3, ATP2C2, ATP5F1A, ATP5F1B, ATP5IF1, ATP5MC3, ATP5PB, ATP5PF, ATP6V0A2, ATP6V0E1, ATP6V1D, ATP6V1E1, ATP6V1F, ATP6V1H, ATP7B, ATPAF1, ATRAID, ATRNL1, ATXN1, ATXN7L2, ATXN7L3B, AUP1, AURKA, AVEN, B3GNT5, BABAM2, BAD, BAHD1, BCAS1, BCAS4, BCLAF1, BDNF, BEST1, BFAR, BICD1, BID, BLCAP, BLM, BLMH, BLTP3B, BLVRA, BRAP, BRAT1, BRF2, BRICD5, BROX, BSN, BSPRY, BTAF1, BTBD1, BTBD19, BTF3, BUD23, BUD31, C10orf143, C11orf58, C11orf71, C13orf46, C15orf40, C17orf67, C18orf21, C19orf12, C19orf38, C1GALT1, C1QBP, C1orf159, C1orf74, C20orf204, C2orf76, C2orf92, C3orf18, C5orf15, C6orf163, C6orf62, C8orf76, CA2, CABIN1, CACNA1A, CACNA2D3, CAD, CALCOCO2, CALM2, CALML6, CALU, CAMSAP2, CAMTA1, CAND1, CANX, CAPN10, CAPN15, CAPS, CARHSP1, CASP2, CASZ1, CATSPER2, CATSPERG, CBLL1, CBR4, CBX4, CBX6, CCAR2, CCDC136, CCDC14, CCDC142, CCDC149, CCDC154, CCDC17, CCDC25, CCDC28B, CCDC40, CCDC43, CCDC47, CCDC6, CCDC69, CCHCR1, CCL28, CCM2, CCNG1, CCNK, CCNL1, CCNL2, CCNY, CCS, CCZ1, CD24, CD244, CD247, CD6, CDC123, CDC16, CDC26, CDC42, CDC73, CDH1, CDH15, CDH17, CDH20, CDK12, CDK2AP1, CDK2AP2, CDK6, CDK7, CDKL3, CDS1, CDYL, CEACAM5, CEACAM6, CEL, CENATAC, CENPO, CENPT, CEP131, CEP15, CEP164, CEP295NL, CEP85, CERS6, CES3, CFAP298-TCP10L, CFAP70, CFAP92, CFAP97, CHCHD10, CHCHD3, CHD6, CHFR, CHKA, CHKB, CHMP1B, CHMP2B, CHMP4A, CHST15, CHTF18, CIAPIN1, CIB1, CINP, CISH, CITED2, CKMT1B, CLCC1, CLCN6, CLDN15, CLDN23, CLDN4, CLDN7, CLEC2B, CLIC6, CLINT1, CLK1, CLK2, CLK4, CLMB, CMAS, CNBD2, CNIH1, CNNM2, CNNM3, CNOT2, CNOT7, CNST, CNTRL, COG2, COL13A1, COL17A1, COL21A1, COL26A1, COL27A1, COL28A1, COL7A1, COMMD1, COMMD7, COPB1, COPS3, COPS5, COPS7A, COPS8, COPZ1, COPZ2, COQ10A, COQ5, COQ6, CORO1B, COX17, COX19, COX5A, CPNE3, CPPED1, CPSF1, CPSF6, CPVL, CRACR2B, CRCP, CREBZF, CRIP1, CROCC, CRYBG2, CRYGS, CSAD, CSGALNACT2, CSNK1A1, CSNK2A1, CSNK2A2, CSNK2B, CSPG4, CSPP1, CSTB, CSTF1, CTC1, CTNNBIP1, CTR9, CTSC, CTU1, CUEDC2, CUL1, CUL3, CUL9, CUTA, CUX2, CXADR, CXCL1, CXXC1, CYB5B, CYB5R1, CYFIP2, CYLD, CYP11A1, CYP26C1, CYP27A1, CYP2E1, CYRIA, DAD1, DAP3, DAPK1, DARS1, DAZAP1, DBNL, DCAF4L1, DCAF5, DCAF6, DCAF8, DCK, DCTD, DCTN2, DCTN3, DCTN4, DCTN6, DCUN1D5, DDA1, DDHD1, DDN, DDX1, DDX19B, DDX20, DDX28, DDX47, DDX51, DDX55, DDX59, DECR1, DEDD, DEFB132, DEGS1, DENND10, DENND2C, DENND4B, DENND6A, DENND6B, DGCR8, DGKQ, DGKZ, DGUOK, DHRS4, DHX29, DHX34, DHX35, DHX36, DHX37, DHX40, DIABLO, DIRAS1, DIS3L, DLAT, DLG1, DMBT1, DMKN, DNAH1, DNAJA2, DNAJB11, DNAJB12, DNAJB6, DNAJC18, DNAJC28, DNAJC7, DNASE1, DNASE1L2, DNHD1, DNM1L, DNMT3A, DOCK5, DPEP1, DPH3, DPH7, DPM1, DPP8, DPP9, DRAP1, DRG1, DTD1, DTNBP1, DTX2, DUOX2, DUSP3, DUSP4, DUSP6, DYNC1I1, DYNC1I2, DYNC1LI1, DYNC2I1, DYNLRB1, E2F3, EBAG9, EBLN2, ECI2, EDAR, EDARADD, EEF1D, EEF1G, EFCAB11, EGFL8, EGLN2, EHF, EHMT2, EID1, EID2, EID3, EIF1AD, EIF2AK1, EIF2AK3, EIF2B3, EIF2D, EIF3D, EIF3J, EIF3K, EIF3M, EIF4E, EIF4E2, EIF4G2, EIF5A, EIPR1, ELF3, ELMO2, ELOA, ELOC, ELP3, ELP5, ELP6, EMC4, EMC7, EML3, EML6, ENOPH1, ENOSF1, ENPP4, ENPP5, ENSA, ENY2, EPCAM, EPHB2, EPHX1, EPM2AIP1, EPPK1, EPS15, ERCC3, ERGIC3, ERI1, ERLEC1, ERVK3-1, ESD, ESRP1, ESRP2, ESYT1, ETF1, EXD3, EXOC5, EXOC8, EXOSC9, EXTL3, EZR, FAAP100, FABP4, FAF1, FAM110C, FAM120AOS, FAM149A, FAM162A, FAM204A, FAM229A, FAM3D, FAM91A1, FANCC, FANCE, FASTKD5, FAT2, FBRSL1, FBXL12, FBXL17, FBXL19, FBXL3, FBXL4, FBXL5, FBXL6, FBXL8, FBXO27, FBXO3, FBXO30, FBXO32, FBXO34, FBXO41, FBXO46, FBXW7, FCGBP, FCRL1, FCSK, FDFT1, FDX1, FFAR4, FGF2, FGF7, FH, FIBP, FIP1L1, FKBP11, FKBP3, FKRP, FLRT1, FLYWCH1, FNTA, FOXO6, FOXP1, FOXP4, FRMD3, FRMD6, FSIP1, FTO, FUBP3, FXR1, FYTTD1, FZD5, GABARAPL1, GABPA, GABPB1, GABPB2, GAK, GALE, GALNT11, GALNT17, GALNTL6, GALR1, GAPDH, GAS2, GAS2L1, GAS2L2, GATAD1, GATC, GATD1, GBE1, GBGT1, GBP6, GCA, GCFC2, GCNT4, GET1, GFI1B, GFM1, GFRA3, GGPS1, GGT7, GIGYF1, GINM1, GINS3, GK5, GLE1, GLO1, GLRB, GLT1D1, GLUD1, GLYAT, GMEB1, GMPPB, GMPS, GNA13, GNB1L, GNG12, GNG5, GNLY, GNPNAT1, GNPTAB, GOLGA3, GOLGA5, GOLPH3, GOT1, GOT2, GP1BB, GPATCH8, GPBP1L1, GPD1, GPHRA, GPI, GPR27, GPR35, GPRC5A, GPSM1, GPX2, GRB10, GRIN2B, GRIN3A, GRK6, GRSF1, GSAP, GSDMB, GSE1, GSR, GSTA4, GSTK1, GTF2A1, GTF2A2, GTF3A, GTF3C6, GUCA1B, GUF1, GYG1, GYPA, H1-4, H2AC18, H2AC6, H2AJ, H2BC11, H2BC4, H2BC5, H4C11, H4C2, H4C3, H4C4, HABP2, HAGHL, HBA1, HBB, HBD, HBG1, HBG2, HBP1, HBS1L, HDAC10, HDAC3, HDAC4, HDAC7, HECTD4, HELB, HEMGN, HERPUD1, HES1, HEXIM1, HEXIM2, HGSNAT, HIC2, HIF1AN, HIF3A, HKDC1, HLA-G, HLCS, HMBOX1, HMG20A, HMGCL, HMGN3, HMGN4, HMOX1, HMOX2, HNF4A, HNRNPA2B1, HNRNPK, HOOK2, HOXA6, HOXB2, HOXB5, HOXC10, HOXC4, HOXC9, HOXD8, HPCAL4, HPF1, HS3ST2, HSBP1L1, HSD17B7, HSF4, HSPA4, HSPA4L, HSPA5, HSPA8, HSPB3, HSPB8, HYLS1, HYPK, IAH1, IARS2, IDNK, IDUA, IER2, IFFO2, IFITM10, IFNAR1, IFNAR2, IFT172, IFT20, IFT70A, IHO1, IK, IKBKB, IL20RA, IL2RB, IL31RA, IMMT, IMPACT, INAFM1, INF2, INHBB, INPP1, INPP5B, INPP5E, INPPL1, INTS12, IPPK, IQGAP3, IRAK2, IREB2, IRF2, IRX3, IRX5, IST1, ISY1, ITFG2, ITIH4, JAGN1, JAK1, JMJD7-PLA2G4B, JRK, KANSL2, KANSL3, KAT2A, KATNA1, KATNIP, KAZALD1, KBTBD11, KBTBD2, KBTBD4, KBTBD6, KCMF1, KCND2, KCNH2, KCNIP2, KCNK12, KCNMB1, KCNMB3, KCNS3, KCNT2, KCTD13, KCTD17, KCTD18, KCTD9, KDM3B, KHSRP, KIAA0513, KIAA1191, KIAA1549, KIAA1549L, KIF16B, KIF2A, KIFAP3, KIFC1, KIFC2, KIZ, KLC1, KLF5, KLHDC4, KLHDC9, KLHL11, KLHL17, KMT2B, KMT5A, KMT5C, KNSTRN, KPNA1, KPNA4, KPNA6, KRT10, KRT18, KRT19, KRT8, KRTCAP3, KYAT3, L3MBTL1, LACTB, LACTB2, LAIR1, LAMA4, LANCL2, LAPTM4A, LARP1B, LARP6, LAT, LCAT, LCMT1, LCN2, LDHA, LDLRAD4, LENG8, LEO1, LEP, LGALS4, LIME1, LIN54, LLGL2, LLPH, LMBRD1, LMF2, LMO2, LMO3, LMTK1, LOC112267968, LOC112694756, LPIN3, LPP, LRIF1, LRIG2, LRIG3, LRMDA, LRP4, LRRC1, LRRC14, LRRC24, LRRC37B, LRRC56, LRRC61, LRRC66, LRRFIP2, LSM12, LTAP1, LTO1, LUC7L, LY6G5B, LYN, LYPLA1, LYRM2, LYSET, LZIC, LZTR1, LZTS2, MACO1, MAD2L2, MAFK, MAIP1, MAL2, MALT1, MAN2A1, MAN2C1, MAP1LC3B, MAP2K5, MAPK1, MAPK11, MAPK6, MAPK8, MAPK8IP3, MAPKAP1, MAPKAPK3, MAPRE2, MARCHF5, MARCHF7, MARK1, MARK3, MAT2B, MATCAP1, MC1R, MCFD2, MCUR1, MDFIC, MDH1, ME2, MED17, MED22, MED23, MED4, MED8, MEGF6, MEN1, METAP1, METRNL, METTL25, METTL2A, METTL8, MEX3C, MEX3D, MFF, MIA2, MIB2, MICAL3, MICOS10, MICU2, MIEN1, MIER2, MIF4GD, MILR1, MINAR1, MISFA, MITF, MKKS, MKS1, MLC1, MLEC, MLH1, MLLT11, MLLT3, MMADHC, MMD, MMP12, MNT, MOAP1, MOB2, MOB3C, MOGS, MORF4L1, MORN1, MPLKIP, MPZ, MRAP, MRAP2, MRGPRX2, MRO, MROH1, MROH7, MRPL10, MRPL23, MRPL24, MRPL33, MRPL37, MRPL43, MRPL44, MRPL45, MRPS10, MRPS14, MRPS31, MRPS35, MRPS9, MRRF, MRS2, MRTFA, MSANTD1, MSANTD2, MSTO1, MT1X, MTA1, MTCH2, MTDH, MTMR14, MTMR2, MTMR4, MTMR6, MTPAP, MTRES1, MTSS1, MUC13, MUC2, MUC4, MUC5B, MUL1, MUTYH, MXD3, MYBBP1A, MYBL2, MYBPH, MYEOV, MYH9, MYL12B, MYL6B, MYO15B, MYO18A, MYORG, MZF1, MZT1, NABP2, NADSYN1, NAMPT, NANOS1, NARS1, NBR1, NCAM1, NCK1, NCOA3, NCR3LG1, NDFIP1, NDFIP2, NDN, NDOR1, NDRG2, NDUFA12, NDUFA6, NDUFAF1, NDUFAF6, NDUFB10, NDUFB4, NDUFB9, NDUFC1, NDUFS1, NDUFS2, NDUFS3, NDUFV2, NEDD8, NEFL, NEMF, NENF, NEURL4, NFATC2IP, NFATC3, NFKBID, NGLY1, NGRN, NHEJ1, NHP2, NICOL1, NIPSNAP2, NISCH, NKG7, NKTR, NME3, NMNAT1, NNT, NOCT, NOL12, NOM1, NOTCH2NLC, NOXA1, NPAS3, NPAT, NPIPA2, NPIPB12, NPLOC4, NPNT, NR1H3, NR4A3, NRBP1, NRBP2, NRG1, NRIP1, NRROS, NSMCE1, NTN3, NUB1, NUDT19, NUDT5, NUDT9, NUPR1, NXPE3, OAT, OBSCN, OCIAD1, OGFRL1, OGG1, OLA1, OLFM4, OLIG2, OPRD1, OR7C1, ORC4, ORC6, ORMDL2, OSBP, OSBPL1A, OSBPL5, OSM, OSTM1, P2RY6, PAAF1, PACSIN1, PAFAH1B2, PAGR1, PAIP1, PALMD, PAN2, PAPPA2, PAQR8, PARD6B, PARK7, PARP6, PATZ1, PAXX, PBLD, PBX3, PCDH7, PCDHA11, PCDHA6, PCDHB15, PCDHGA10, PCDHGA11, PCDHGA12, PCDHGA2, PCDHGA3, PCDHGA4, PCDHGA5, PCDHGA6, PCDHGA7, PCDHGA8, PCDHGA9, PCDHGB1, PCDHGB2, PCDHGB3, PCDHGB4, PCDHGB5, PCDHGC5, PCED1A, PCGF5, PCMT1, PCNP, PCNT, PCNX2, PCNX3, PCSK7, PCYOX1, PDAP1, PDCD5, PDCL3, PDE8A, PDGFC, PDHB, PDHX, PDK1, PDPK1, PEDS1, PEX11B, PEX19, PFKM, PGAP4, PGGHG, PGRMC2, PHAF1, PHB2, PHF20, PHF7, PHKB, PHLDB3, PHYKPL, PI4K2A, PIAS1, PICK1, PID1, PIDD1, PIEZO1, PIGG, PIGL, PIGQ, PIGR, PIK3CB, PILRB, PIP4K2A, PIP4P2, PIP5K1C, PKD1, PKM, PKP2, PLA2G6, PLAA, PLAAT3, PLAAT4, PLAG1, PLAGL1, PLCH1, PLCL2, PLEC, PLEKHF2, PLEKHG3, PLEKHG5, PLEKHO1, PLGRKT, PLK3, PLPP2, PLRG1, PMAIP1, PMP2, PMPCB, PNKD, PNMT, PODNL1, POLD1, POLD4, POLDIP2, POLE, POLM, POLN, POLR1E, POLR2F, POLR2J2, POLR3C, POLR3G, POMC, POMGNT1, POMK, POMP, PON2, PPA1, PPCS, PPEF2, PPHLN1, PPM1G, PPOX, PPP1CC, PPP1R10, PPP1R12C, PPP1R15B, PPP1R2, PPP1R3E, PPP1R7, PPP2CB, PPP2R2C, PPP3CC, PPP3R1, PPP6C, PPTC7, PRDM1, PRDM2, PREP, PRF1, PRKAG1, PRKCQ, PRKD3, PRKRA, PRPF3, PRPH2, PRR12, PRR22, PRSS53, PRX, PRXL2A, PRXL2C, PSEN2, PSKH1, PSMA1, PSMB2, PSMB3, PSMB5, PSMB7, PSMC1, PSMC2, PSMC3, PSMC4, PSMC5, PSMD1, PSMD11, PSMD12, PSMD13, PSMD14, PSMD2, PSMD4, PSMD6, PSMD7, PSMD8, PSME1, PSME3IP1, PSME4, PSORS1C1, PSPN, PSTPIP2, PTBP1, PTCH2, PTPA, PTPN18, PTPRA, PTPRF, PTRHD1, PVALB, PYM1, QRICH1, QTMAN, RAB12, RAB14, RAB29, RAB2A, RAB5IF, RABEP1, RABGEF1, RABL3, RAC1, RACGAP1, RAD51D, RAD52, RAD54L2, RAMAC, RANBP9, RAP1A, RAP1GAP2, RARG, RARRES2, RASD1, RASEF, RASSF5, RAVER1, RBM12B, RBM14, RBM14-RBM4, RBM8A, RC3H1, RCAN2, RCHY1, RCN1, RCN2, RDH14, RDH5, RECQL5, REEP4, REEP5, REG4, RELN, RELT, RGPD5, RGS3, RGS6, RGS9, RHNO1, RHOA, RHOD, RHOF, RHOQ, RHPN1, RIC8B, RIF1, RIPK3, RMC1, RND3, RNF103, RNF130, RNF180, RNF19A, RNF216, RNF41, RNF44, RNF8, RP9, RPA1, RPAP3, RPL23A, RPL37, RPLP0, RPP14, RPP25L, RPP38, RPRD1A, RPRML, RPS27L, RPSA, RRAGA, RRAS2, RRM2B, RRP36, RSKR, RSRC2, RSRP1, RTF1, RTL10, RTN4IP1, RTTN, RUSF1, RXRG, RXYLT1, S100A6, S100P, S1PR5, SACK1G, SACK1H, SAMD10, SAMD8, SAMM50, SAPCD2, SARS1, SBF1, SCARB2, SCNM1, SCRIB, SCRN3, SCUBE2, SCYL3, SDAD1, SDC1, SDCCAG8, SDE2, SDF4, SDHB, SDHD, SEC22C, SEC23IP, SEC24B, SEC31B, SEC61A1, SEC61G, SELENOS, SEMA3D, SEMA3E, SENP2, SENP6, SEPHS2, SERBP1, SERGEF, SERINC1, SERINC3, SERPINA5, SERPINB6, SERPINE2, SERTAD3, SF3A2, SFN, SFXN2, SFXN3, SH2D1B, SH2D3A, SH3PXD2A, SHD, SHPK, SHROOM1, SIL1, SIMC1, SIN3B, SIPA1, SIRAL1, SKP1, SLBP, SLC12A9, SLC16A5, SLC16A7, SLC19A2, SLC19A3, SLC1A4, SLC23A3, SLC25A12, SLC25A24, SLC25A28, SLC25A3, SLC25A30, SLC25A32, SLC25A42, SLC25A46, SLC28A1, SLC29A4, SLC30A7, SLC35E2B, SLC35G5, SLC37A4, SLC38A1, SLC38A10, SLC39A11, SLC43A1, SLC44A1, SLC44A4, SLC45A1, SLC49A3, SLC49A4, SLC4A1, SLC4A1AP, SLC60A2, SLC67A1, SLC75A1, SLC7A11, SLIT1, SLITRK5, SLPI, SLX4, SMAD2, SMAD4, SMAD5, SMAP1, SMARCB1, SMCO1, SMIM10L1, SMIM12, SMIM13, SMU1, SMYD2, SNCA, SNED1, SNRNP200, SNRNP35, SNRNP70, SNRPC, SNRPN, SNUPN, SNW1, SNX1, SNX5, SNX9, SOCS1, SOX12, SPACA9, SPART, SPATA25, SPATS2L, SPCS1, SPCS2, SPDYA, SPG21, SPHK2, SPICE1, SPIDR, SPINT1, SPINT2, SPMIP1, SPMIP4, SPPL2B, SPRED3, SPRYD7, SPTLC1, SRC, SRGAP2, SRI, SRP54, SRP68, SRPRA, SRRM2, SSBP1, SSH1, SSR2, SSU72, ST14, ST20-MTHFS, ST6GALNAC6, STAB1, STAMBP, STAMBPL1, STARD10, STIL, STIM1, STK17B, STK24, STK36, STK39, STK4, STMP1, STX12, STX18, STX8, SUCLA2, SUCLG1, SULT1A4, SUMO1, SURF1, SYCP3, SYDE1, SYF2, SYNGAP1, SYPL1, SZRD1, SZT2, TAB2, TACO1, TADA1, TADA2B, TAF1C, TAF5L, TAFA2, TANK, TARS1, TAS2R19, TAS2R3, TAS2R30, TAS2R31, TAS2R4, TAS2R46, TAS2R5, TAS2R50, TBC1D1, TBC1D3, TBC1D3G, TBCC, TCAIM, TCEA1, TCF12, TCF19, TCIRG1, TCP10L, TCTA, TDG, TDRD7, TECR, TEN1, TEP1, TEPSIN, TERF2IP, TEX14, TFAM, TFCP2L1, TFF3, TFG, TFIP11, TGM1, TGS1, THBS3, THPO, THUMPD1, TIAL1, TIGD3, TIMM23, TIMMDC1, TINF2, TIPRL, TLE5, TLK1, TLNRD1, TM2D1, TM7SF3, TMA16, TMBIM4, TMBIM6, TMC5, TMC6, TMED1, TMED4, TMED7, TMEM11, TMEM121, TMEM139, TMEM147, TMEM150B, TMEM163, TMEM167B, TMEM175, TMEM181, TMEM184C, TMEM259, TMEM267, TMEM37, TMEM39A, TMEM44, TMEM45B, TMEM60, TMEM62, TMEM63A, TMEM69, TMEM80, TMEM87A, TMEM9, TMEM91, TMEM9B, TMPPE, TMPRSS4, TMT1A, TMX2, TMX4, TNFRSF10B, TNFRSF14, TNFRSF1A, TNFRSF25, TNFSF12, TNFSF12-TNFSF13, TNIP2, TNK2, TNN, TNS3, TNS4, TNXB, TONSL, TOR1AIP1, TOR4A, TOX3, TP53I3, TPCN1, TPCN2, TPD52, TPI1, TPK1, TPM3, TPRG1, TRA2B, TRAF2, TRAF3, TRAPPC1, TRAPPC14, TRARG1, TRIM13, TRIM63, TRIP4, TRMT10C, TRMT44, TRMT61A, TRPC4AP, TRPT1, TRPV1, TRPV3, TRRAP, TSC22D2, TSG101, TSNAX, TSPAN11, TSPAN17, TSPAN4, TSPAN5, TSPEAR, TTC1, TTC19, TTC31, TTC34, TTL, TUBA1C, TUBB4A, TUBE1, TUBGCP3, TUBGCP6, TUG1, TULP4, TVP23C, TXNDC15, TXNL1, TXNL4A, TYK2, U2AF2, UBAP1, UBAP1L, UBASH3B, UBC, UBE2D2, UBE2D4, UBE2E3, UBE2K, UBE2L3, UBE2Q2, UBE2S, UBE2V1, UBE3C, UBP1, UBQLN1, UBR3, UBTD2, UBXN1, UBXN11, UBXN2A, UCHL1, UCHL3, UCHL5, UCP2, UCP3, UEVLD, UFC1, UFD1, UGGT1, UGT8, UHRF1, UNC13D, UNC93B1, UNK, UPK3B, UPK3BL1, UPK3BL2, UQCC1, UQCRHL, URGCP, URI1, URM1, UROS, USP14, USP30, USP38, USP39, UTP11, UTP14C, UVSSA, VAMP4, VAPA, VAV2, VDAC1, VDAC2, VEZT, VIL1, VMAC, VPS26A, VPS26C, VPS33A, VPS35, VPS37A, VPS72, VRK2, VSIG10L, VTA1, VTN, WASHC3, WASHC5, WASL, WBP11, WDR11, WDR20, WDR27, WDR43, WDR53, WDR54, WDR6, WDR77, WDR82, WDR97, WEE1, WFIKKN1, WIPI1, WNT10B, WSB1, WTAP, WWP1, XPO5, XRCC6, XTBD1, XYLT1, YAF2, YARS2, YJEFN3, YJU2B, YPEL1, YPEL2, YPEL5, YTHDF1, YTHDF2, YTHDF3, YWHAB, YWHAE, YWHAZ, YY1, ZACN, ZBED8, ZBTB18, ZBTB22, ZBTB26, ZBTB42, ZBTB43, ZBTB48, ZCCHC14, ZCCHC3, ZCCHC9, ZCRB1, ZCWPW2, ZDHHC11, ZDHHC14, ZDHHC3, ZDHHC7, ZDHHC8, ZFAND3, ZFP3, ZFP36L2, ZFP91, ZFR, ZFYVE1, ZKSCAN1, ZKSCAN5, ZMIZ2, ZMYM5, ZNF135, ZNF141, ZNF142, ZNF189, ZNF205, ZNF251, ZNF268, ZNF276, ZNF280B, ZNF32, ZNF324, ZNF333, ZNF334, ZNF37A, ZNF395, ZNF436, ZNF441, ZNF497, ZNF500, ZNF511, ZNF513, ZNF517, ZNF525, ZNF526, ZNF528, ZNF556, ZNF559-ZNF177, ZNF580, ZNF594, ZNF606, ZNF611, ZNF622, ZNF669, ZNF69, ZNF692, ZNF696, ZNF707, ZNF717, ZNF750, ZNF76, ZNF763, ZNF764, ZNF776, ZNF783, ZNF785, ZNF852, ZNF862, ZNG1B, ZSCAN12, ZSCAN25, ZSCAN5A, ZSWIM7, ZSWIM8, ZXDC, ZYG11B
